Gene lists read by software from the paper's tables and supplementary files (Rummagene). Names were converted to human gene symbols, whatever the organism studied; row order is not kept.

Genes (9): TGFA TNFAIP2 AMH GDNF CXCL11 TNFSF12 FAM3C LIF EPGN
Column: 12885_2020_Article_7513.nxml--Gene_Symbol
Caption: OVCAR4 < OVCAR3 < OVCA432 < OVCAR5 and one that matched the number of CD**1**  Nine candidate factors identified by EBSeq analysis. Sequencing data is reported as the normalized read counts averaged among technical replicates for each cell line. References refer to previous studies supporting the role of the candidate factor in oncogenesis and/or macrophage behaviorAMHCXCL11EPGNFAM3CGDNFLIFTGFATNFAIP2TNFSF12

Paper: PMC7568422
